Source: Rummagene, which extracts columns of genes from supplementary tables. Genes are given as human symbols even where the study used another organism, and not in the table's order.

Genes (14): AMOTL1 ARHGAP29 FBXW5 IRF3 KRT17 LIF METTL3 NUSAP1 RUNX3 SLC35B4 SOX9 STK26 WBP2 YAP1
Column: biomedicines-10-02512.nxml--Regulators
Caption: pathway and the direct YAP1 downstream targets in gastric carcinogenesis have been summarized in **Table 1**  Summary of upstream regulators and downstream targets of the Hippo pathway in GCFBXW5circLARP4WBP2lncRNAsLIFPAR1IRF3AMOTL1MST4Netrin-1RP11-323N12.5METTL3NUSAP1KRT17microRNA-141RUNX3H. PyloriDownstream Targets of YAP1 in GCYAP1IL-1ßSLC35B4SOX9ARHGAP29

Paper: PMC9599207
